Paper: PMC4015032
Source: Rummagene, which extracts columns of genes from supplementary tables. Genes are given as human symbols even where the study used another organism, and not in the table's order.

Column: 1471-2105-14-312.nxml--Gene
Caption: A summary of the top SNPs associated with childhood asthma are given in Table **1**  Top marginal posterior probabilities and Bayes factors for the childhood asthma applicationERBB4BCL2OXR1ARNTNAPRT1CYGBPTPRNTPM1LIASTXNRD2FANCC
Genes (11): ARNT BCL2 CYGB ERBB4 FANCC LIAS NAPRT OXR1 PTPRN TPM1 TXNRD2
